Gene lists read by software from the paper's tables and supplementary files (Rummagene). Names were converted to human gene symbols, whatever the organism studied; row order is not kept.

Genes (46): BRCA1, FGF6, KLHL6, SGK1, TP53, TNFRSF14, SMARCA4, PHF6, EXT1, CARD11, CREBBP, KMT2D, BCL7A, SMARCC1, BCL2, MEF2B, ARID1B, EP300, PIK3R1, STAT6, EBF1, CIITA, TBL1XR1, MEF2C, ZNF292, BTG1, RHOA, SOCS1, PRDM1, CXCR4, FOXO1, CHEK2, ABL1, ZFP36L1, CASP8, CCND3, ARID1A, EZH2, IRF8, CTCF, WT1, INPP4B, CHD1, NAV3, SMARCE1, XRCC2
Column: 41467_2024_47701_MOESM5_ESM.xlsx-Restricted_cohort_of_29-Gene

Genes (31): TP53, B2M, EBF1, SMARCE1, CASP8, TNFRSF14, BCL2, SGK1, RHOA, BCLAF1, SOCS1, KMT2D, CIC, CREBBP, EP300, TBL1XR1, IRF8, EXT1, INPP4B, EZH2, ARID1B, BRCA1, RNF43, MEF2B, STAT6, BCL7A, CXCR4, FOXO1, SMARCB1, BTG1, CARD11
Column: 41467_2024_47701_MOESM5_ESM.xlsx-Distinct_times_same_10_patients-Gene

Paper: PMC11043461
